Paper: PMC12679798 (part 1 of 2)
Source: Rummagene, which extracts columns of genes from supplementary tables. Genes are given as human symbols even where the study used another organism, and not in the table's order.

Column: 40035_2025_519_MOESM2_ESM.xlsx-Supplementary_Table_2-Unnamed_1
Genes (621): GAP43, SERPINB12, PSMB5, CAPZA1, RPL6, RPSA, RFTN2, SYN1, SERPINA1, CSPG5, CYRIB, VDAC1, GPX1, MYH10, PYGB, TUBB, PFN1, PPP3R1, LANCL2, LGALS1, PPT1, ANXA1, DLD, PSMB1, AZGP1, UQCRC1, IMPA1, PCMT1, CKMT1A, PDCD6, GNAQ, SPTBN1, ATP1B3, VCP, TMT1A, GLUL, ME1, NHERF1, TF, GPM6A, VPS35, RAP1GDS1, ACTN2, ALDH7A1, ANXA5, HSP90B1, DPYSL5, PTPA, RAB3A, RAB18, CNP, FBXO2, AKR7A2, SIRT2, SLC4A1, CA1, CA4, TGM1, ALDH6A1, S100A1, APEX1, PDE2A, DCXR, VCAN, TPI1, AKR1A1, CTSD, HPCAL1, MYADM, ENOPH1, ANXA4, YWHAE, SLC6A1, F3, GNG3, PPA1, PPP2R1A, AHCY, UBE2N, PLCD1, ATP2B3, CORO1A, DSG1, TPM1, PALM, YWHAZ, SEPTIN8, SOD1, DPYSL2, DNAJC5, NIT2, PKM, SLC44A1, FABP3, ACLY, RAB3C, L1CAM, ATP6V0D1, MOG, GDI2, PYGM, MSN, AKAP12, PIP, HSPD1, RAB7A, PAICS, ASAH1, MAPRE3, SEPTIN9, PRDX6, SCIN, GOT2, TBCB, NAPB, PPP5C, PSMA6, GPM6B, DSTN, SYN2, DYNC1H1, LYZ, SULT4A1, GNAI1, KPNB1, PPIA, STX1A, TUBA4A, PSMA2, PRKAR2A, ARHGDIB, GSS, ALDH4A1, TPM3, PLCB1, AKR1B1, HK1, CNRIP1, VAT1, S100A7, HBD, CASP14, HPX, AMPH, ACTR2, CPNE6, YWHAH, DSP, IDH1, ACO1, SYT1, SLC1A2, ITGB1, CNTNAP1, ATP6V1C1, FABP7, GNAZ, ALDOA, LAP3, ALDH5A1, TLN1, CCT4, PGAM1, CTNNB1, AP2M1, ATP6V1D, GNB5, AGT, PLEC, SCARB2, RAB14, FLNA, SCRN1, GNAI2, ACOT7, MAPK3, ATP5F1A, CRMP1, S100A8, PITHD1, CRYM, PNP, ARPC2, SNCA, UBA3, NCAN, PTPN11, ATP1A1, TPP1, YWHAQ, CBR1, TKT, NCS1, PTGDS, KPLCE, PEA15, MBP, NDUFS1, GLO1, HSP90AA1, CACNA2D1, AQP4, DNM1, DCLK1, PREP, RTN1, ABAT, PAFAH1B1, ALDH1A1, PSMA1, GNPDA1, CAT, AP2A2, HNRNPK, SRI, HSPA5, SLC1A4, ENO2, APEH, NEFL, AK1, PRKAR2B, GSTM2, MAP1B, SYT7, GAPDH, RALA, SEPTIN11, ATP6V1A, RTN3, AP2A1, LANCL1, TUBA1B, CYB5R3, ATP6V1F, MAT2A, CADM3, SEPTIN5, DECR1, DCD, MDH2, ACTA1, ALDOC, YWHAG, PRRT2, ATP5F1B, UCHL1, YWHAB, ADH5, PSMB3, ADD2, BASP1, HLA-B, AQP1, PSMA4, CTNND2, HSPA2, CDC42, APOE, FAH, GSR, SYNJ1, SLC1A3, CLTC, NT5E, CADM2, JUP, BLMH, MDH1, STXBP1, CP, PEBP1, HAPLN2, PSMB2, SV2A, CLIC4, DDB1, IRGQ, ATP6V0A1, ATP2B1, HSPH1, GPI, SLC3A2, ITGAV, CAPN1, LDHA, ACTB, CD59, FGB, GNG12, S100A13, MIF, FTH1, SORD, GFAP, AGL, HARS1, KRAS, RHOB, BIN1, GANAB, P4HB, PGLS, TRIM2, KCTD12, OPCML, ALCAM, HDHD2, ESD, HPRT1, EPB41L3, AARS1, HSPA4, RAN, PLS3, DPP3, FKBP4, PSMA5, EPHA4, ENO1, ANXA7, ATIC, SKP1, NAXE, ECH1, AP2B1, ATP1A2, NEFM, BCAN, HSPA12A, CA2, A2M, NCKAP1, ENTPD2, GDA, PFKM, NIF3L1, RAB35, H4C1, HSPA8, CRYAB, HSP90AB1, GRHPR, NCDN, GGCT, MAP6, STOM, AK3, NARS1, SPTAN1, ATP1A3, HBB, RTN4, RPS8, TGM3, PGD, EPB41L2, VSNL1, ATP6V1E1, PPP3CA, PGP, ATP6V1H, TNR, CAMK2A, PACSIN1, IDH2, CARS1, DDAH1, WARS1, SH3GL2, ORM1, TUBB4A, PFN2, GNB4, CFL1, VDAC2, STX1B, EPHX1, CAPZB, SNAP91, RHOG, TAGLN3, MAP1A, SLC44A2, UQCRC2, BSG, COPS4, PRDX5, CALR, PDXK, MAPK1, FSCN1, SNAP25, DPP10, APOA1, GLOD4, PDCD6IP, CADM4, IPO5, TXNL1, PADI2, ALDH9A1, UBA1, CNTN1, LTA4H, RAB2A, NSF, AHCYL1, CTNNA2, PAK1, ACTR1A, CKB, ADD1, S100A9, NDRG3, PAIP1, GDI1, OXR1, ATP2B4, UGP2, TALDO1, IGSF8, OGA, OXCT1, GSTM3, RNH1, S100B, NAPG, GSTO1, CAND1, HAPLN4, HSPA4L, ARPC1A, OMG, NDRG2, NCCRP1, G6PD, CRYZ, CCT7, FH, ANXA11, ACO2, PKP1, FASN, C3, FABP5, HP, PSAT1, ACAT2, PARK7, GNG2, CCT8, ATP6V1B2, PTPRZ1, CAB39, NUCLEOLIN, LGALS3BP, TSN, PGM1, CD9, S100A14, EIF4A1, PFKP, ADAM10, SNCG, PRDX2, HAGH, SEPTIN7, VDAC3, FDPS, CLU, PHGDH, MAPT, FGG, PGM2L1, VCL, AP1B1, GNG4, CHL1, ANXA6, TOLLIP, PLSCR4, NTM, EEF1G, PREPL, FLOT2, VAMP2, PLXNB1, PAFAH1B3, CRYL1, GOT1, LSAMP, CHMP4B, NEGR1, PSAP, CD47, EPB41L1, LDHB, ATP1B1, CD81, EZR, TCP1, TUBB3, CDH13, APOD, ARHGDIA, MAOB, TTYH1, PCSK1N, NPEPPS, EEF2, EGFR, GNB2, SELENBP1, ALAD, PRDX3, PAFAH1B2, CCT2, STIP1, CYBB, USP14, PITPNA, NAP1L4, HAPLN1, NDRG4, NRCAM, NAPA, CPE, COPS8, DNM1L, GSTP1, ALDH2, CALB1, NRN1, NCAM1, ANK2, GMFB, ENPP6, PCBP1, HEPACAM, KBTBD11, WDR1, ITGB2, SOD2, THY1, SLC17A7, ARG1, CCT5, PRDX1, S100A11, LCP1, XPNPEP1, PTGFRN, CNTFR, RPH3A, DSC1, CD99L2, PDIA6, MAPRE2, FTL, PDXP, GNAO1, RIDA, NFASC, CD82, KPRP, NCAM2, ICAM5, MPI, BLVRA, OTUB1, QDPR, GNA13, ACTR3, ACTN4, SLC4A4, CSRP1, ADD3, DPYSL3, PSMA7, PRNP, DPP6, GNG7, NCALD, PPP1R7, SYP, NECAB2, HSPA9, MAOA, ATP1B2, RBP1, PGK1, CAP1, GNB1, CAPZA2, ATP2B2, TBC1D24, ACTN1, PHYHIPL, TPPP, ICAM1, PLP1, PEPD, CANX, GNAS, GPD1L, CPNE3, PLPP3, EEF1A2, CNDP2, TUBB4B, HSPB1, ALDH1L1, GRM3, LAMP2, CD200, CD38, SEPTIN6, MARCKS, ACAN, EIF4A2

Column: 40035_2025_519_MOESM2_ESM.xlsx-Supplementary_Table_3-Unnamed_1
Genes (1205): CD44, SEC14L2, GPR37L1, GABBR2, DLD, HAPLN1, PREPL, PAICS, GLS, NEGR1, ADAM10, PKP1, FRRS1L, AARS1, UBE2M, PADI2, ACTR3, ATP2B1, GNG4, OAT, TUBB3, PSMD12, PGM1, SACM1L, PCMT1, LRRC8A, GNB2, CYBRD1, SPTA1, HDHD2, YARS1, ACLY, CORO1A, IMPA1, STIP1, LAMP2, CRABP1, S100A11, STX1A, PSAT1, LDHB, NDUFV1, MELTF, GLG1, ADAM23, CRMP1, LANCL1, RAP2B, SLC25A11, RPL18, ACP2, PHYHIPL, GLTP, CAT, IGSF8, ATL1, EPB42, ALDH6A1, DDAH2, ATP6V0A1, NCSTN, ACTN2, ACO1, LGALS1, STX1B, HP, PDIA3, C4BPA, MAP6, PSMB2, NDUFB4, NFASC, LRP1, TAGLN3, QNG1, CLPTM1, VPS26A, NME1-NME2, NAXE, ITGB2, CLU, OPA1, ARPC2, MAP2, COPA, ANXA11, USP9X, FXYD6, PRAF2, TF, SPTB, GNAO1, CLDN5, GNG12, GPD1L, DYNC1H1, EPB41L3, CAPZA1, HSPA2, FSCN1, SEPTIN9, KPLCE, NDUFS1, ADH1B, VAT1, CAPN1, RPL10A, COL6A2, CNDP2, NDUFS3, NRXN1, CAPZB, KCNAB2, HSPA4L, CALB1, MPZL1, TYMP, BLVRB, DCTN1, DPP7, SERPINB12, MRC1, PABPC1, HPX, AKR1B1, TRPV2, MAP1A, STXBP3, SCN2B, ENPP6, FHL1, HBG2, ANO6, ANXA3, DYNLL1, PFKM, ACOT1, ATP2A2, CCT7, PLP1, AKAP12, GSTM5, LAMA2, ACAN, DNM1, ARRB1, FERMT2, DISC1, IDH1, GNAS, ACTN4, GCLC, P2RY12, ATP5F1B, ACSL6, F13A1, LAMB2, LYNX1, ANPEP, H2BC15, SET, GNB5, ATP1B3, ARL6IP5, CYB5R3, HRAS, RAB7A, ASPH, CNTN1, RPN1, SLC25A1, RPS3, RTN4, ACTG1, NCAM2, CPPED1, TXNRD1, ATXN10, CEND1, RTN1, AKR1C1, SLC6A17, RHOB, GGT7, SELENBP1, CYBA, CARS1, SLC1A2, TPPP, GLUD1, CACNA2D2, NCAM1, CYRIA, RAB18, CKMT1A, PBXIP1, PEPD, CLTB, HSPA9, MARCKSL1, S100A9, ARL6IP1, TXNL1, CYFIP2, NCDN, SYNJ1, ADAM9, CCNY, TGM3, HLA-A, MRAS, SEPTIN3, MTCH2, NECTIN1, RPS9, KYAT3, NDUFA12, PGAM1, SLC6A13, HADHA, DSP, SGCB, ENTPD1, LTA4H, SLC4A10, NAPB, MAPRE3, HINT3, ALAD, MPI, CNTNAP1, IGLL5, CLIC1, SYNPR, EEA1, DECR1, ENG, PRKACA, SBSN, FLNA, CDH13, NNT, RFTN2, HSD17B12, BCAP31, SLC25A3, COX4I1, ARPC5L, GAPDH, RAB2A, TPP1, ROCK2, FABP5, PSME1, PLD3, DSG1, ACOT7, ARF4, PHYHIP, PSMD2, RAB5A, SLC24A2, VARS1, MAPK3, S100A7, GNG2, CTBP1, ATP1A3, NRXN3, GPI, GDI2, RPL7A, HLA-DRA, ATP5F1C, ICAM5, GGT5, CAPG, APOA1, ALPL, RHOA, PEBP1, SORD, BST1, UQCRFS1, HSPH1, NAGK, ADCYAP1R1, PRKCA, RAB35, ANP32A, PSME2, GPD2, MYL6, FERMT3, TUBB, PSMB5, ALDOA, BST2, COLEC12, APPL1, SGCD, NDUFB5, ITGAV, GET3, CAP1, ATP6V1D, DDB1, PIP5K1C, GOT1, RAB6B, SLC8A2, FABP7, IAH1, SLC6A11, RAB21, RAB3A, ANK2, LMAN2, ICAM1, VWF, CD59, SEPTIN5, SUSD2, ENDOD1, TLN1, CMBL, TALDO1, RPL13, ASAH1, PGRMC1, APOD, SLC30A1, CCT5, DDAH1, TKT, PRNP, HAGH, CCT2, INPP5A, SPRR2E, FCGBP, AP2A1, DPP10, PFKL, YWHAH, CPNE1, VDAC3, NTM, VTA1, GNPDA1, NRAS, EPB41, SLC25A12, FARSA, RAB23, SKP1, EPHA4, PDXP, VIM, FBN1, YWHAQ, STXBP1, NEFM, NRN1, CD99, CYB5B, PDHB, GNG10, COL6A3, CKAP4, GDI1, ALDH5A1, OGDH, PRPS1, EPDR1, PSMB4, CSNK2A1, AP1B1, VDAC1, BCAN, SLC14A1, GOT2, MAP1B, FGG, SIRPA, NCALD, NDUFS2, ARG1, STX12, PFKFB2, ARPC1A, GRM2, PNP, MOG, PLS3, AQP4, S100A6, ATP9A, PSMA6, RHOG, DSC1, ATP5F1A, SIRT2, GLOD4, PFKP, PSAP, SERPINA3, RPLP2, PPP2CA, FASN, ATP1A2, ADAM22, SLC25A22, RHEB, RPL6, EPN1, CPNE4, CD200, SPTBN2, FBXO2, GJA1, PTPA, AK1, COL14A1, PLXNA1, PACS1, SEPTIN6, RPLP0, GRIA2, RAP1B, FTH1, PAFAH1B1, HACL2, EEF1G, GLUL, FOLR2, GGCT, PLSCR4, XRCC6, EIF4A2, SCIN, HSPA12A, CAMK2A, HPCAL4, GANAB, AP3B2, UBA1, CD99L2, FCER1G, FLOT1, MYO5A, NSF, CTNNA2, H4C1, MSN, H1-0, HSPB1, UQCRQ, CCT8, CPNE5, MAPK1, PPIA, FMNL2, AP2A2, TPT1, PPA1, SLC1A4, AMPH, DNAJC6, SEPTIN11, TUBB4B, MDH2, PCSK1N, SUCLA2, TPP2, DPP3, NQO2, QDPR, RPL30, NID1, PRPSAP1, F3, CLTA, CRYM, ALCAM, ITGA9, PLXNA4, PRDX3, BAX, IGF2R, CALR, RPL18A, VAT1L, SLC25A4, RNPEP, DNM2, ATP1B2, GPX4, SLC22A6, HPRT1, MTPN, MGST3, ATP6V1G2, CD38, PTGR1, PDCD6, CHID1, PDXK, CRYL1, DARS1, SLC3A2, EHD2, LAMC1, LANCL2, PIP4K2B, LY6H, SLC2A3, TINAGL1, DSTN, LGALS3BP, TST, HARS1, RAB11B, NIBAN1, APOO, TUBA4A, PRCP, TBC1D24, SERPINA1, HSPD1, PEA15, ABAT, PPP3R1, ATP5MG, MYH10, ENOPH1, LHPP, KPNB1, ATP1A1, ALDH9A1, LSS, YWHAZ, GAP43, PHGDH, IMMT, SAMM50, FN3K, ESD, AAK1, PRDX1, UGGT1, HSPA4, COL6A1, BIN1, CTSH, SLC13A5, ITGAX, G6PD, FCGR2C, VSNL1, ADD2, PRKACB, APEX1, CCT3, TPM3, SLC30A3, SCN2A, RPL7, BASP1, PRXL2A, PECAM1, GNA11, RGS7, PPP3CB, SYT7, CNTNAP2, ALDH3A2, SLC6A7, NEFL, CAV2, GSR, TPM1, NHERF1, MBOAT7, HSD17B4, HNRNPK, RAP2A, NCKAP1, UBB, SYPL1, ABCC4, PLSCR1, S100A16, ATP2B2, LETM1, NDUFB7, P4HB, CFL1, DBI, SLC44A2, MPP1, YES1, EGFR, AGL, SNAP91, SLC15A2, LAP3, NDUFB9, CTSD, MAOA, RAB8B, CYB5R1, CLDN11, CUL4B, CUL3, RAB4A, PRKAR2B, CAPNS1, TMT1A, ANXA5, ATP1B1, GNG5, MYO1C, CDC50A, HSP90AA1, HLA-DRB1, PAFAH1B2, APEH, IFITM3, GLIPR2, VAPA, RPL9, NAPG, EHD4, S100A8, PGM2L1, HSP90AB1, PRDX2, PYGM, HACD3, PSMA1, RPS3A, SLC4A1, CORO1C, CAMK1, RHCE, PLPP1, AZGP1, ANK1, PGK1, CXADR, GNA13, GLO1, ECHS1, PPP3CA, SYP, SV2B, CAV1, RAC1, ABCB1, CACNA2D3, TSN, SFXN5, ENO1, GSS, SRM, GSTO1, GSTP1, CRYAB, HIBADH, AP2M1, ALDH1A1, CASP14, PKM, GDAP1, MAP2K1, CAND1, AGT, DLAT, STAB1, EPB41L2, PPP5C, P2RX7, RAN, SLC16A1, HEPACAM, CPNE3, RPS14, CD14, CD209, TUBB2A, RAB5B, ADH5, CD9, RAB1A, PON2, CNTFR, CDC42, SYT1, PSMB3, CAVIN1, XPNPEP1, IQGAP1, PLEC, TGM1, KCTD12, STXBP5, C4B, PTPN11, HMGB1, NAP1L1, SLC17A7, SYNGR1, WARS1, CACNA2D1, ERP44, PSMA4, PFN2, PREP, AKR1A1, PACSIN1, PCBP1, GPM6A, MYOF, SLC32A1, ARPC3, PPT1, CP, RAP1A, NDUFA9, YKT6, COL4A1, DCD, C3, ALDH7A1, UBE2N, GDA, PRKCB, KRT6B, ADD1, ASRGL1, COPS3, LRRC57, RAP1GDS1, SNAP25, MAOB, PLXNB2, LCP1, ALDH1L1, RTN3, MYADM, BSG, MVP, SPTBN1, PRDX4, TSPAN14, ATP5PO, ACTR2, CADM4, PGM2, GPHN, ST13, TWF2, PHB1, SOD2, ALDOC, KIF5B, ATP6V1A, STRAP, DPYSL3, CD163, RPS5, PLPP3, MT-CO2, WDR1, MBLAC2, AGRN, ARPC4-TTLL3, HPCAL1, PSMA3, PVR, NDRG4, SLC12A5, ORM1, VPS29, GNAQ, COXFA4, HSPA6, COPS6, RNH1, PAK1, TXN, SYN1, STMN1, ITGB1, SLC25A5, VCAM1, RPL8, NME1, PPP2R1A, CYC1, FAH, FTL, KCNA2, SLC7A5, ATP6AP1, CD74, CCT6A, JAM2, ACAT1, RPL15, CRYZ, RALA, NCS1, SLC16A2, ITGAM, PCCB, GRHPR, CNTN2, GSTM2, USP14, MYL12A, SLC2A5, HEXB, RPS8, SCRN1, FLOT2, CAMK2B, YWHAB, JUP, NUTF2, CNP, ATP6V0D1, SFXN1, ATP6V1F, RPL23, ATP8A1, ACTC1, ENTPD2, ITGB8, RAB10, NDRG1, CTSB, COX6C, SPTAN1, CAPS, PALM, CYBB, EPRS1, SEPTIN7, CD82, KBTBD11, IDH2, FDPS, ATP2B4, PGD, DYNLL2, TTYH1, CYB5R2, DPYSL2, SV2A, PDIA4, VCL, HPCA, TECR, SQOR, EHD3, VCP, VCAN, CAPN2, PDCD6IP, PPP1CC, RPL13A, RPL3, ANXA1, SLC44A1, KIF2A, SDHB, MARCKS, TPPP3, APOE, GAD2, BDH1, LDHA, CALML5, AHCY, MDH1, HBB, IGSF21, SSR4, EEF1A2, YWHAE, IDH3A, CD47, ACTR1B, RPS18, SCAMP5, TRIM2, HBD, OLA1, PYGB, ITGA6, FCGR1A, RAB6A, NIT2, BDH2, BCAM, SNX1, GGT1, SLC13A3, RPL12, VPS35, DPYSL4, SLC6A1, PTGDS, DLST, EEF2, TUBB4A, ABCG2, NDUFA13, GNAZ, SLC25A6, EPHX1, PHB2, UQCRC2, SNCA, PLXNC1, TCP1, CCT4, COMT, GRM3, KPRP, NQO1, ME1, ARHGDIA, CA2, PGAM2, ITGA1, UBE2V2, CADM3, ARF1, LSAMP, ACO2, RPL36, HSPG2, FKBP4, DHRS7, RABGGTA, SPRR1B, RPL24, HSPA5, AQP1, CPE, GPR158, IPO5, CYRIB, KIAA0513, PIP, CRAT, APMAP, ACSS1, SOD1, UQCRC1, EIF2S3, VAMP2, FABP3, HK1, ATIC, LGI1, AP2S1, TUBA1B, SRI, RRAS, DCTN2, ANXA4, PFN1, RPL4, ATP2B3, SFXN3, HSPA1B, RAB1B, BTBD17, SERPINB6, ATP6V1E1, THY1, AHNAK, TPI1, NCEH1, PSMB1, CPT1A, H2AC20, SLC2A1, TPBG, SH3GL2, PA2G4, STOM, EZR, NRCAM, GABBR1, PRDX6, TNR, PAFAH1B3, MCAM, CLIC4, OPCML, COL4A2, UGP2, ATG7, PIP4K2A, GPM6B, RPL10, DDT, SLC6A9, CPM, FH, TAGLN, SCCPDH, SYN2, PDIA6, CPNE6, AOC3, CDH2, ITGA5, GFAP, ACTR3B, RPH3A, DPYSL5, MYH9, PGLS, HSPA8, TM9SF4, CAB39L, SCARB2, AP2B1, AKR7A2, HAPLN2, TMED10, CLTC, PRRT2, MFGE8, UCHL1, PTMA, CADPS, DDX39B, PCYOX1, PGRMC2, BLVRA, RAB5C, MTARC2, DDOST, SYNGR3, MAT2A, HLA-DPB1, JAM3, TNC, PARK7, DAD1, CADM1, NDUFA10, ACTN1, COPS4, CORO1B, MLC1, ACADVL, GYG1, NDRG2, HBA1, ALDH2, ATP6V1B2, NAPA, SEPTIN8, PODXL, GMPPB, GNAI1, OTUB1, VDAC2, CBR1, TGM2, CAPZA2, HADHB, PITPNA, PSMA7, STT3A, LAMA5, PRKCG, PSMB6, PNPO, PRKCSH, ATP6V1H, SEC22B, RGS6, NECAB1, DPP6, GNG7, SDHA, PTPRC, ANXA7, MAPT, ANXA6, SLC8A1, PTPRZ1, PSMA5, CKB, ADD3, YWHAG, PRKAR2A, LAMP1, CAPN5, BLMH, CISD1, CANX, PPIB, DNM1L, NIPSNAP3A, NPTN, FGB, PLCD1, SERPINB9, ERLIN2, CAMKV, HLA-B, NDUFB8, CALM2, NT5E, A2M, ASPA, PSMD6, ALDH4A1, TM9SF2, RALB, RAB14, HAPLN4, GNB1, PDGFRB, RAB3C, OMG, MAG, LYN, CA1, SLC7A8, PPP1CB, MLEC, ATP6V1C1, CTNNB1, CADM2, NPEPPS, CD81, NTRK2, TUBB8, RUVBL1, ARHGAP1, PLCB1, CA4, EPB41L1, PPP1R7, RDH11, PCBD1, HLA-C, MELK, MTCH1, LINGO1, ENO2, RPS6, KRAS, OXCT1, NARS1, ASS1, SLC4A4, PARVA, CS, CHL1, RDX, ATP5PB, RUFY3, RBP1, SIGLEC1, NDUFS8, MTHFD1, CAP2, GNAI2, DNAJC5, AHCYL1, GNG3, MRC2, REEP5, GNB4, MRGPRF, TAGLN2, HSP90B1, HGS, ITGB4, CES1, MBP, GSTM3, SLC1A3, NCAN, RPN2, SORT1, RPL27, ISYNA1, ANXA2, EHD1, GNAI3, L1CAM, GATD3

Column: 40035_2025_519_MOESM2_ESM.xlsx-Supplementary_Table_3-Unnamed_10
Genes (10): CTSH, TSPAN14, BIN1, SNX1, CTSB, SORT1, FERMT2, CLU, EPDR1, APOE

Column: 40035_2025_519_MOESM2_ESM.xlsx-Supplementary_Table_3-Unnamed_13
Genes (136): RPL13, APEH, ANXA7, EEA1, CLTA, TGM1, KRT6B, PRAF2, ARPC4-TTLL3, NHERF1, TTYH1, HAPLN4, RPL18, SERPINB12, PGRMC1, F3, DSC1, RPL27, ARG1, XRCC6, DSG1, RPL4, FABP5, SLC17A7, VAPA, PBXIP1, ACTC1, MYH10, ANXA6, S100A9, SLC32A1, ATP8A1, ANXA11, KPLCE, ATP6V1G2, VCAN, A2M, APOE, CLU, MAPT, BCAP31, ENDOD1, REEP5, STX1A, SNAP25, RTN1, COL4A1, TNC, TGM3, H4C1, PGRMC2, SV2A, GPM6B, DSP, RPL6, H2AC20, SV2B, SLC44A2, SPTAN1, S100A8, ACTR3, HAPLN2, RTN3, SLC44A1, TPP2, FGG, ATP6V1E1, RPL10A, HACL2, SYNGR1, RPL7, H2BC15, PTGDS, ATP6V0A1, P2RY12, CAT, RPL18A, RPL30, NRCAM, SYP, CD81, KPRP, MVP, APOD, HP, MYL6, CLTC, IGSF8, ATP6V0D1, ITGB1, MYH9, GYG1, TNR, PDCD6, GFAP, DCD, FBN1, BCAN, SRI, ACTR2, FGB, COL6A1, C4B, HAPLN1, ACTG1, ATP6V1F, CD9, FTH1, PIP, PABPC1, SPTBN1, GPM6A, SYNGR3, SPRR1B, SBSN, HEPACAM, ANXA4, EPHX1, STX1B, OMG, CASP14, VWF, HSPG2, PSMA6, MYL12A, VAMP2, COL6A3, ARPC2, CD82, JUP, S100A7, RPL12, PSMA7, NCAN, ADAM10, UBB

Column: 40035_2025_519_MOESM2_ESM.xlsx-Supplementary_Table_3-Unnamed_14
Genes (331): NPTN, LY6H, TUBB, GNAI1, RAP1GDS1, IMPA1, SLC25A6, PLPP3, SLC4A1, PADI2, VAT1, HPRT1, CRMP1, CD47, HK1, CORO1A, PGD, AKR1B1, CP, MAP1B, YWHAQ, NCALD, SLC2A1, ATP1B1, TMED10, TUBB2A, CAPN1, ITGAM, MRC1, MAOA, PSAP, CAND1, ADD1, HSPA2, AHCY, SLC22A6, TPP1, GAPDH, PGK1, YWHAH, TUBA1B, CAPZB, PCSK1N, RAP2B, PLP1, SNAP91, GOT1, PFN1, RAB2A, CPM, ESD, GNG3, NDRG2, ATP2B3, AP2A1, VSNL1, HLA-DRA, GNG12, DLD, NAPA, GJA1, GNB4, ALAD, SPTB, SLC7A5, AKR1A1, TPI1, CA2, CYBRD1, ALDOC, MAPK1, ATP1B3, DDAH1, RHOG, HLA-A, GSTO1, CNDP2, SLC6A1, EPB41L3, NAPB, WDR1, DYNC1H1, RDX, GPI, SLC1A2, PLXNB2, PLCB1, CEND1, UGP2, GSTP1, RAC1, ATP2B2, GNG4, HBA1, RAB3A, MSN, SLC1A4, PRDX1, SIRT2, SOD2, SLC1A3, GSTM2, NPEPPS, HADHA, ALDH1A1, G6PD, CCT7, SEPTIN7, NME1-NME2, SLC6A11, BASP1, LAMP2, GNG7, ANK1, ASAH1, CNP, UQCRC2, VDAC1, HSPA5, CCT3, ATP2A2, NCAM1, PRNP, NSF, RHOB, AKR1C1, RAB5C, PGLS, TUBB4A, CD59, CAMK2A, GNAI2, MAPK3, SCIN, GNAQ, CAP1, FLOT1, SLC16A1, ATP5F1A, MOG, EPB42, PKM, MDH2, PRKACB, CA4, CBR1, CFL1, BST1, PGM1, SLC8A2, TUBB4B, GOT2, MYADM, PDIA3, PARK7, ASS1, HSPA8, HSPA1B, CLIC4, YWHAE, SUSD2, GNA11, ABCB1, YWHAB, PYGM, GDI1, GLUD1, RAB7A, SYN1, CS, HRAS, PPP2CA, ABAT, ENO1, ALDH7A1, ATP1A1, PPIA, ATP1B2, MT-CO2, SLC3A2, GNG10, CADM3, ALDH6A1, SCARB2, HSP90B1, GNB1, RAP2A, ALDH1L1, ANO6, ANXA2, ALCAM, STOM, P4HB, ME1, ALDH9A1, MRGPRF, CTSD, LAMP1, CRYM, EPB41L1, PTPRC, ENG, PPIB, NCAM2, NT5E, RAB11B, VIM, ARF1, SLC4A4, CALM2, TUBB3, GDI2, CKB, ITGB2, HSP90AA1, AP2M1, CD163, GSTM3, SCRN1, GANAB, UCHL1, PDCD6IP, TKT, LDHB, TUBA4A, YWHAG, FCGR1A, HSPA12A, ENTPD1, CACNA2D1, CAPNS1, PHGDH, PEBP1, CRYL1, PDIA4, DNM1, GNA13, LRP1, LGALS1, PLSCR1, ATP2B1, GNAO1, GNAS, SELENBP1, PCYOX1, PYGB, PSAT1, MDH1, PRDX2, ATP2B4, ATP5F1B, SCCPDH, AP2B1, EHD1, PRDX6, ST13, VCL, RNH1, CD14, PGAM1, THY1, EIF4A2, ENO2, ENPP6, GNB2, UBA1, YWHAZ, TECR, FSCN1, ADH5, LSAMP, SIRPA, GLUL, PPP1CB, STXBP1, GDA, ATP1A2, CES1, DPYSL3, LTA4H, RALB, ANXA3, GRHPR, HADHB, F13A1, SKP1, ATP1A3, MAOB, IDH2, SLC13A3, QDPR, RHOA, LAP3, RRAS, NEGR1, ALDOA, CDC42, ALPL, COX4I1, HPCAL1, FBXO2, LDHA, RAP1A, PDIA6, HBB, DPP7, CYBB, HSP90AB1, RPN1, PPP3CA, MBP, GNAI3, VCP, ACO2, PPP2R1A, FOLR2, PFKM, ALDH2, ERLIN2, CYB5R3, VDAC2, GLG1, CALR, BSG, RAB6B, ANXA5, DPYSL2, TALDO1, RAP1B, SERPINA1, NCDN

Column: 40035_2025_519_MOESM2_ESM.xlsx-Supplementary_Table_3-Unnamed_15
Genes (412): ACTC1, NSF, ARPC2, RAB10, RPL3, VPS35, VIM, GNB1, SYP, HSP90AA1, CA2, GNAS, GDA, GANAB, YWHAG, HPCAL1, TUBA4A, ATP6V1G2, IGSF8, GNAO1, SYN1, CLTC, PSMD2, SLC3A2, ATP6V0A1, ATP6V1D, A2M, UQCRC1, FLNA, MBP, NCDN, XRCC6, CAPN1, ATP5PO, DSP, TPPP, HSPA4, PDIA3, PRRT2, GNG2, CLU, ARPC3, PCYOX1, TUBB2A, TPM1, GOT2, TPI1, CNDP2, RAB7A, NAPA, ATP6V1A, GAPDH, TUBB4A, ACTR3, PPP1CB, FLOT1, RPLP2, SYN2, ATP1B3, PDIA6, CNTFR, RPL13A, CAMKV, GJA1, QDPR, CCT3, GNAI1, HADHA, RAB6B, RPL4, FDPS, PDCD6IP, CFL1, PSMB4, RPS9, MYH10, AP2A2, PPIB, RPL18A, ATP5F1A, SYNGR3, CDC42, SLC1A3, EHD1, H2AC20, MARCKS, TUBB, NCAN, PRPS1, ARHGDIA, ASAH1, MDH1, HSPD1, MYH9, SLC25A6, SCCPDH, FBXO2, PRDX1, AHCY, GSTM3, PRNP, ARPC1A, NFASC, TMED10, PEBP1, MAPT, ACOT7, CADM3, SV2B, AHNAK, HBB, CAMK2A, STXBP1, P4HB, RALA, VDAC2, CD81, LY6H, PSMB2, GNG5, HK1, NPEPPS, GNG3, AP2M1, TUBB4B, RPL10A, NAPB, AKR1B1, UQCRC2, DNAJC5, RAB3A, SLC25A3, ACTG1, SYNGR1, STOM, MYO1C, NCS1, RPL15, PRDX2, SCARB2, FABP5, PHGDH, LANCL1, APOE, STX1B, CAND1, RAB1B, DYNC1H1, PLCB1, GAP43, DPYSL5, DPYSL2, LANCL2, CRYAB, CAPZA2, PDCD6, PSMB1, GOT1, MSN, RAP1A, UBA1, CTSD, RPL27, GLUL, PSMA5, PLEC, ANXA4, ENO1, TPP2, PSAT1, HADHB, RPL7A, CAP1, NRCAM, SLC2A1, RTN4, ENO2, FARSA, ATP2A2, MDH2, GPM6B, RAB5C, PFKP, RPL30, RAC1, RPL7, CALR, YWHAQ, SIRT2, TCP1, L1CAM, PSMA6, AP2S1, GPI, RPL36, ATP5PB, GNA13, PSMA4, PGRMC1, GLIPR2, AP2A1, ABAT, RAB5B, FSCN1, ALDH7A1, HEPACAM, SH3GL2, GNAI2, CAPZB, HSP90AB1, ATL1, PIP4K2B, ATP1A3, SNAP91, RPL10, S100A6, GDI2, HSP90B1, ALCAM, OPA1, BASP1, NCAM2, SKP1, LDHA, DDAH1, NNT, GLUD1, DHRS7, RPS8, VAMP2, ATP5F1B, SYT1, MYL6, TALDO1, ALDOA, PPP3CA, PGM1, CORO1A, ATP1A2, PPIA, ATP6V0D1, RAB8B, NCAM1, DPYSL3, NID1, CACNA2D1, SLC4A4, KPLCE, ALDOC, IDH2, SV2A, ACO2, RAB18, RAB11B, ALDH9A1, ATP6V1H, CCT7, HPRT1, RPLP0, NTM, PGD, BCAP31, PPP2CA, YWHAZ, HSPA1B, GFAP, CD99L2, HSPA8, C4B, ANK2, PARK7, PITPNA, RTN3, LGALS1, PLPP3, PEA15, EZR, TUBB3, ANXA5, NPTN, RPL9, ATP8A1, TF, SRI, MT-CO2, PLP1, ATP2B1, ME1, CBR1, SYT7, PSMA7, RPL6, GSTP1, ARF1, ANXA2, RAB14, COXFA4, RPS14, RTN1, YWHAE, GNB2, PRDX6, MYL12A, RPL8, CKMT1A, HBA1, C3, RAN, CCT8, VCL, ALDH2, CANX, HRAS, PYGB, COX4I1, AP2B1, MAOB, LDHB, UCHL1, GNAQ, ATP1B1, ATP2B3, VCP, TUBA1B, NDRG2, HSD17B12, ALDH6A1, RPL18, ACTR2, H4C1, KPRP, RAB35, CLTA, TKT, RDH11, ATP6V1B2, PRXL2A, CNTN1, MYO5A, RAB2A, AHCYL1, RHOB, DNM1, GLG1, EEF2, BLMH, PKM, GDI1, GPM6A, LSAMP, SCAMP5, LAP3, VAPA, DSTN, RAB1A, SPTAN1, ATP1B2, CNP, ARL6IP1, SCRN1, EPB41L3, PFKM, DNAJC6, ATP6V1C1, ACTN1, HSPA12A, UGP2, MAP1B, PGK1, MAPK1, SPTBN1, CRYM, ANXA6, THY1, CKB, STX1A, ANXA1, UBB, PRAF2, DCD, SNAP25, CCT4, HSPH1, RPL12, SPTBN2, KPNB1, TPM3, HSPA5, GNAI3, MARCKSL1, CPNE3, CADM4, PGAM1, ACTN4, YWHAH, CYB5R3, RHOA, DPP7, CADM2, WDR1, PPP2R1A, SLC1A2, ATP1A1, MAOA, ITGB1, CRMP1, RPL13, RPN1, YWHAB, VAT1, CEND1, ATP6V1E1
